Paper: PMC12211975
Source: Rummagene, which extracts columns of genes from supplementary tables. Genes are given as human symbols even where the study used another organism, and not in the table's order.

Column: 13287_2025_4436_MOESM1_ESM.docx-0-Gene
Genes (10): BIRC5 BUB1 CCND1 CENPF GAPDH HGF ID1 MAD2L1 MKI67 TOP2A

Column: 13287_2025_4436_MOESM1_ESM.docx-2-Gene
Genes (6): AQP1 CRYBA1 CRYBB1 PAX6 PTPRC TOP2A
